Paper: PMC9528698 (part 27 of 51)
Source: Rummagene, which extracts columns of genes from supplementary tables. Genes are given as human symbols even where the study used another organism, and not in the table's order.

Column: NIHMS1835045-supplement-Supp_table_23.xlsx-TTN_control-Gene
Caption: SMC1.2, SMC2, Fig. 3A, Table S22 were identified. DEGs across all states (Fig. S15, **Tables S23**)
Genes (651): AASS, ABAT, ABCA10, ABCA5, ABCA6, ABCA9, ABHD3, ABTB2, ACADSB, ACOX2, ACSM3, ADAM33, ADARB2, ADGRA3, ADHFE1, AFF1, AFF2, AFF3, AGFG2, AGPAT3, AK3, AKAP6, AKNA, ALDH1L1, ALDH1L2, ALDH5A1, ALDH6A1, AMPH, AMY2B, ANKAR, ANKRD16, ANKRD29, ANKRD33B, ANKRD6, ANKS1A, ANO4, ANTXR2, ANXA4, APBA1, APP, ARGLU1, ARHGAP10, ARHGAP21, ARHGAP33, ARHGAP44, ARHGEF26, ARHGEF7, ARL15, ATAD2, ATG10, ATG2B, ATOSA, ATP10A, ATP10D, ATP9A, AUH, BACH2, BAIAP2L2, BBOF1, BBS2, BCKDHB, BCL2L11, BCL6, BCL7A, BDH2, BEND7, BICC1, BICD1, BICRAL, BMP2, BOD1L1, BTN3A1, C11orf65, C21orf58, C2CD5, C5, CABP1, CACNA1A, CADPS2, CALCOCO2, CAPRIN2, CARMIL1, CAT, CCDC122, CCDC146, CCDC149, CCDC171, CCDC28A, CCDC3, CCDC39, CCDC40, CCDC68, CCND3, CDCA7L, CDK14, CDK19, CDK8, CDS2, CDYL, CELF2, CENPC, CEP120, CEP350, CERS6, CFAP70, CFLAR, CHIC2, CHST10, CHST7, CHURC1-FNTB, CILK1, CLASP1, CLEC20A, CLIC4, CLIP4, CLMN, CLTCL1, CNKSR2, CNNM2, CNOT6L, COPZ2, CPEB3, CPED1, CPM, CRACR2A, CRADD, CREBRF, CRTC3, CRYGS, CSAD, CSRNP3, CTDSPL, CTIF, CTNNAL1, CYP7B1, DDX60, DDX60L, DENND1A, DENND3, DGKG, DHTKD1, DIP2C, DLD, DMTF1, DNA2, DNAAF10, DNAI4, DOCK5, DOCK8, DOCK9, DOK6, DTNA, DYNLT5, DYRK1B, DZIP1, EAF2, ECHDC2, EEF1A2, EEF2K, EFCAB6, EFHD1, EFNB2, EGFR, EIF4E3, ELF1, ELMO1, ELN, ELOVL5, EPC2, EPHA4, ERC1, ERCC6, ERO1B, ERP27, ETV5, EVA1C, EVL, EZH1, FAIM, FAM111A, FAM117B, FAM186A, FAM20C, FAT3, FBF1, FBN1, FBXO32, FBXO34, FBXW4, FGF14, FHL5, FIGN, FILIP1, FKBP5, FLT1, FMN1, FMO4, FOXN2, FOXN3, FOXO1, FOXO3, FOXP4, FSTL4, FUT8, FZD3, GAB1, GAB3, GABBR1, GATA6, GATAD1, GEMIN8, GHR, GLS, GLYATL2, GNB5, GOLGA8B, GPC6, GPCPD1, GRB10, GRID2IP, GSAP, GSDME, HAPLN2, HBB, HBP1, HCLS1, HECA, HEG1, HERC3, HERPUD2, HES4, HHAT, HSD17B4, HSDL2, HSPG2, HYKK, ICA1L, IDS, IFT54, IGF1R, IL1RAPL1, INPP5A, IP6K2, IP6K3, IPO11, IQCN, IQGAP2, IQSEC1, IRAK3, IRS2, ITGA4, ITGA8, ITPKC, JADE1, JAK1, JAK2, JDP2, JMY, KALRN, KANSL1, KAT2B, KAT6B, KCNAB1, KCNB1, KCNMB4, KCNQ3, KCTD3, KDM1A, KDM3A, KIAA1614, KIF13A, KIF5C, KIF7, KIZ, KLF12, KLF15, KLF7, KLF9, KLHL24, KLHL29, KLHL36, KREMEN1, KYAT1, L3MBTL3, L3MBTL4, LAMA2, LAMA3, LAMB1, LDLRAD4, LEKR1, LENG8, LEPR, LGR4, LGR6, LIFR, LIMD1, LIN52, LMO4, LNX2, LONRF1, LONRF2, LPP, LRFN5, LRIG3, LRP11, LRRC17, LRRC37A3, LRRC37B, LRRC8A, LRRK1, LRRK2, MAML3, MAN1A1, MAN2A1, MAP2, MAP2K6, MAP3K3, MAP3K5, MAP6, MB, MBOAT1, MBOAT2, MDFIC, MDM2, MED12L, MED13L, MEF2D, MEGF9, MERTK, METTL4, MFHAS1, MID2, MMP24OS, MMUT, MOB3B, MOK, MRC1, MSRB2, MTARC1, MTM1, MTSS1, MTURN, MXD4, MYCBP2, MYH11, MYLIP, MYO15B, MYO1E, MYOCD, N4BP2, N4BP2L1, NAA11, NAA16, NAALADL2, NADK2, NBPF9, NCKIPSD, NCOA2, NCOA3, NCOA7, NDRG1, NDUFAF5, NDUFAF6, NEXMIF, NEXN, NFASC, NFIA, NFIX, NHS, NHSL1, NIBAN1, NIPAL2, NNMT, NOS1AP, NOXA1, NPAS3, NPPA, NPPB, NRBP2, NRK, NTRK2, NTRK3, NUMBL, OGFRL1, OPN4, OR7C1, OSBPL6, OSBPL9, P2RY14, PACSIN2, PAM, PAPSS2, PARD3B, PARP4, PBX3, PCDH9, PCED1B, PCMTD2, PCOLCE2, PDE9A, PDGFC, PELI2, PER1, PGR, PHF10, PHF21B, PHF3, PHYHD1, PID1, PIGZ, PIK3CA, PIP4K2A, PIWIL4, PKNOX2, PLCB1, PLD5, PLPP3, PLXDC2, PLXNA2, PNPLA7, POLE, PPARG, PPIL6, PPIP5K2, PPM1B, PPM1H, PPM1K, PPP1CB, PPP2CB, PPP2R2D, PPP2R5A, PRELID2, PREX2, PRICKLE1, PRICKLE2, PRIMPOL, PRLR, PRMT7, PRPS1, PRRG4, PRTG, PTGR1, PTPN13, PTPN14, PTPRG, PWWP3B, PYGO1, PYROXD2, RAB11FIP3, RAB15, RAB40B, RAB4A, RAB8B, RALGAPA2, RANBP17, RANBP3L, RAP2A, RAPGEF1, RAPGEF2, RAPGEF5, RASAL2, RASSF4, RBBP6, RBM14-RBM4, RCAN2, RCBTB1, REEP1, REPS2, RESF1, RFC3, RFNG, RFTN1, RFTN2, RGS11, RGS6, RGS7BP, RMND5A, RNF115, RNF180, RNF217, ROR1, RPS6KA2, RRAS2, RREB1, RUSC2, SAMHD1, SAP25, SAP30L, SCARA3, SCN3A, SCN7A, SEMA6D, SERPINI2, SERTAD2, SESN3, SETD3, SETD7, SFMBT2, SGMS1, SH3RF3, SHOC1, SHROOM3, SIL1, SKP2, SLC10A7, SLC19A2, SLC1A3, SLC23A2, SLC24A3, SLC25A27, SLC25A29, SLC25A33, SLC25A45, SLC35D1, SLC35F5, SLC38A11, SLC38A2, SLC39A11, SLC44A1, SLC4A7, SLC66A2, SLC66A3, SLC67A1, SLC6A1, SLC9B1, SMAD1, SMAD9, SMARCD3, SMIM13, SNTB1, SORT1, SOS2, SOX13, SP4, SPATA18, SPDYA, SPEF2, SPIRE1, SPSB1, SRGAP1, SRSF12, SSBP3, ST6GAL1, ST8SIA6, STAT4, STAU2, STK17B, STON1-GTF2A1L, STOX2, SULF1, SUSD5, SVIL, SWAP70, TACR1, TAF5L, TAPT1, TARS3, TASOR, TBC1D1, TBCD, TBCK, TBL1X, TCF7L2, TCP11L2, TENT4B, TEX29, TFCP2L1, TFDP2, THRB, THSD7A, TIPARP, TK2, TLK1, TMCC3, TMEM108, TMEM131L, TMEM170B, TMEM38B, TMEM50B, TMEM51, TMEM74B, TMEM8B, TMTC1, TMX4, TNS3, TOGARAM2, TOR1AIP1, TOX2, TP53INP1, TP53INP2, TPCN1, TPM1, TPTEP2-CSNK1E, TRANK1, TRIM22, TRIM5, TRMT1L, TSC22D3, TTC28, TUB, TUBA1C, TXNRD3, UBN2, UBXN2A, ULK2, UPB1, UPP2, UST, VCL, WDR17, WEE1, WNK3, WWC2, XYLT1, YPEL1, ZBTB10, ZBTB16, ZBTB7C, ZBTB8A, ZDHHC11B, ZDHHC21, ZFAND5, ZFHX3, ZFP2, ZFYVE28, ZHX3, ZMAT1, ZNF189, ZNF337, ZNF33A, ZNF33B, ZNF382, ZNF385D, ZNF418, ZNF471, ZNF483, ZNF546, ZNF559-ZNF177, ZNF577, ZNF667, ZNF678, ZNF704, ZNF727, ZNF737, ZNF793, ZNF827, ZNF844, ZNF846, ZNF862, ZRANB1, ZXDC

Column: NIHMS1835045-supplement-Supp_table_21_4.xlsx-LMNA_control-Gene
Genes (177): ACSL1, ADGRG7, AFF2, AFF3, AKT3, ANKRD28, ANKS1B, ANXA1, AOX1, APBB2, ARHGAP10, ARHGAP26, ARHGAP5, ARHGEF26, ARL15, ASAP1, ASAP2, ATOSA, ATP10A, ATP10D, BMP5, BNIP3L, CAB39L, CARMIL1, CCDC171, CCDC68, CCN2, CCND3, CDH2, CERS6, CFAP210, CFH, CHST3, CHST7, CLMN, CNKSR3, COL4A1, COL4A3, CRPPA, CTDSPL, CTTNBP2, CUL4B, DGKH, DOCK5, DOCK9, ECHDC2, EFHD1, ELF1, ENOX2, ERRFI1, ETV5, FAM13A, FBXO42, FCHSD2, FGD4, FGF14, FKBP5, FMNL2, FOSB, FOXO1, FOXO3, GAB1, GATA6, GPM6B, HACL1, HAPLN1, HEYL, HIF3A, HSD17B4, HTR4, ICA1L, ID1, IL1RAPL1, IP6K2, IRS2, ITGA1, ITGA10, ITGB8, KALRN, KANK1, KCNK12, KIF13B, KIF5C, KLF12, KLF15, KLF2, LAMA2, LAMA3, LAMB1, LRRC17, MAMDC2, MAP2, MED13L, MEOX2, MFAP5, MICAL2, MOB3B, MRTFA, MTUS1, MUSK, MXI1, MYO1D, NCOA2, NFATC2, NOX4, NPAS3, NPPB, NRXN3, OSBPL9, PDK4, PDZD2, PIGZ, PLB1, PLEKHH2, PLK1, PLXDC2, PLXNA2, PPM1B, PPP1CB, PRICKLE2, PRR16, PTEN, PTPDC1, PTPN13, PTPN9, PTPRG, PWWP3B, PXDNL, RAB8B, RAI2, RASAL2, RBL2, REPS1, REXO5, RFTN2, RGCC, RHOBTB3, RMND5A, RNF115, RNF144A, RNF217, ROR1, RPS6KA5, SAMHD1, SCN7A, SESN3, SHROOM3, SLC29A2, SLC44A1, SLC9A7, SMOC1, SNCAIP, SOS2, SPATA6, SPINK13, SPRED2, SSX2IP, STK17B, SYTL4, TENM4, TGFB2, THSD4, TMEM132C, TMEM144, TMPRSS11A, TPD52L1, TSC22D3, UACA, USP53, USP54, UTRN, WEE1, WNK3, ZBTB16, ZFAND5, ZNF274, ZNF438

Column: NIHMS1835045-supplement-Supp_table_21_4.xlsx-PKP2_control-Gene
Genes (176): ABCG5, ACSL1, ADAMTS5, ADGRL2, ADRA1B, AFF3, AGMO, AKT3, ANKRD28, ANXA1, AOX1, APBB2, ARHGAP10, ARHGAP18, ARHGEF26, ARL15, ASAP1, ATOSA, ATP10A, ATP10D, ATP9A, BMP4, BTG2, CARMIL1, CCDC74A, CCL3, CCL4, CCN2, CCND3, CDK19, CERS6, CFAP210, CFH, CHST7, CLMN, CTDSPL, CYP4B1, CYSLTR1, DENND4C, DGKH, DOCK5, DOCK9, EFHD1, ELF1, ENOX2, EPHA3, ERRFI1, FAM117B, FAM13A, FBXL2, FBXL20, FBXO42, FCHSD2, FGD4, FKBP5, FMNL2, FNIP2, FOSB, FOXO1, FOXO3, FOXP1, HEG1, HS6ST2, HTR4, ICA1L, IL16, IL1RAPL1, IP6K2, IRS2, ITGB8, JUND, KALRN, KANK1, KIF13B, KITLG, KLF2, KLF7, LAMA2, LAMA3, LAMB1, LHFPL6, MAMDC2, MAP4K3, MED13L, MFAP5, MICAL2, MLF1, MME, MOB3B, MTSS1, MTUS1, MUSK, MXI1, MYO1D, NAA11, NAP1L1, NCOA3, NFATC2, NHSL1, NIBAN1, NOX4, NPAS3, NRXN3, OGA, OSBPL9, PCOLCE2, PCSK6, PDGFD, PDK4, PDZD2, PHLDA1, PIK3CA, PIK3R1, PLXDC2, PLXNA2, PODN, PPM1B, PPP1CB, PRPS1, PRR16, PTEN, PTPN13, PTPN9, PTPRG, PWWP3B, PXDNL, RAB8B, RAPGEF2, RASAL2, REPS1, RFTN2, RGCC, RIMKLB, RNF115, RNF144A, RNF217, RPS6KA5, SAMHD1, SCN7A, SDK1, SESN1, SESN3, SGIP1, SHROOM3, SLC12A2, SLC44A1, SMIM14, SNCAIP, SPC25, SPRED2, SSX2IP, STK17B, SUGCT, SUSD4, SVEP1, SYTL4, TDRD10, TENM4, TFDP2, TLL2, TMEM132C, TMEM164, TMPRSS11A, TSC22D3, TXNIP, UBL7, USP53, USP54, UTRN, WDR19, WEE1, YPEL3, ZBTB16, ZFAND5, ZNF415, ZNF438

Column: NIHMS1835045-supplement-Supp_table_21_4.xlsx-PVneg_control-Gene
Genes (59): AFF3, ARHGAP10, ARL15, ASAP1, ASTN1, ATP10D, CARMIL1, CCDC68, CCN2, CCND3, CHST7, CRPPA, DCBLD2, EPHA3, FAM13A, FCHSD2, FKBP5, FOSB, FOXO3, GPM6B, HTR4, IFT74, ITGB8, KALRN, KIF13B, LAMB1, LEF1, MDH1B, MEOX2, MTUS1, NHSL1, NOX4, NPPB, NRXN3, PDZD2, PLEKHH2, PLXDC2, PLXNA2, PPP1CB, PRKAG3, PRKAR2B, PRR16, PTPN13, REPS1, RFTN2, RNF115, ROR1, SESN3, SHOC1, SHROOM3, SMAD9, SPDYA, SPINK13, STK17B, THAP11, THBS4, TMEM132C, USP54, ZBTB16

Column: NIHMS1835045-supplement-Supp_table_21_4.xlsx-RBM20_control-Gene
Genes (98): AFF3, AKT3, ARHGAP10, ARL15, ATOSA, ATP10A, ATP10D, CARD11, CARMIL1, CCDC68, CCN2, CCND3, CFH, CHST7, COL8A1, CTDSPL, DOCK5, DOCK9, DYNC1I1, EMB, ENOX2, EPHA3, ETV5, FAM117B, FCHSD2, FGD4, FKBP5, FOXO3, GLRX, GNAI1, HS6ST2, HTR4, ICA1L, IL16, ITGB8, KALRN, KIF5C, LAMB1, MAMDC2, MED13L, MFAP5, MIS18BP1, MOB3B, MTUS1, MUSK, MXI1, MYO1D, NAA11, NFATC2, NOX4, NPAS3, NPPB, NRXN3, OGA, PCOLCE2, PI16, PLEKHH2, PLXDC2, PLXNA2, PPP1CB, PRR16, PTPN13, PTPN9, PWWP3B, RBL2, REPS1, RFTN2, RGCC, RNF115, RNF217, ROR1, SCN7A, SESN3, SGIP1, SHOC1, SHROOM3, SLC22A15, SLC46A3, SMC4, SPRED2, SSX2IP, STK17B, TENM4, THUMPD1, TMEM132C, TMPRSS11A, TSC22D3, TXNIP, UACA, USP53, USP54, UTRN, UTY, YPEL3, ZBTB16, ZMAT1, ZNF365, ZNF438

Column: NIHMS1835045-supplement-Supp_table_21_4.xlsx-TTN_control-Gene
Genes (147): ACSL1, ADAMTS5, AFAP1L2, AFF3, AGMO, AKT3, ANKRD28, ANXA5, APBB2, APPL2, ARHGAP10, ARHGAP26, ARL15, ATOSA, ATP10A, ATP10D, BMP5, CARMIL1, CBR4, CCDC68, CCN2, CCND3, CERS6, CHST7, CLMN, COL8A1, COLEC12, CRPPA, CTDSPL, CTTNBP2, DDX59, DOCK5, DOCK9, DYNC1I1, EGFR, ELF1, ENOX2, F2R, FAM117B, FAM13A, FBXO42, FGD4, FGF14, FKBP5, FMNL2, FNIP2, FOXO1, FOXO3, FOXS1, GLRX, GPBAR1, GSDME, HEY1, HMGCLL1, HS6ST2, HSD17B4, HTR4, ICA1L, IL1RAPL1, IP6K2, IQGAP2, IRS2, ITGB8, JUND, KALRN, KIF13B, LAMA2, LAMB1, MAMDC2, MAP1B, MAP2, MED13L, MFAP5, MICAL2, MOB3B, MTUS1, NAA11, NFATC2, NHSL1, NOX4, NPPB, NUBPL, OGFRL1, OSBPL9, P2RY1, PCSK6, PDZD2, PEAK1, PHF6, PI16, PKN2, PLEKHH2, PLXDC2, PLXNA2, PPM1B, PPP1CB, PREX2, PRPS1, PRR16, PTPDC1, PTPN13, PTPN9, PTPRT, RAI2, RASAL2, REPS1, RFTN2, RFX2, RGCC, RHOBTB3, RNF115, ROR1, RPS6KA2, RPS6KA5, SAMHD1, SCN7A, SESN3, SHOC1, SHROOM3, SLC9A7, SMOC1, SORCS1, SPATA6, SPINK13, SPRED1, SPRED2, SSX2IP, STK17B, SYNPO2, TENM4, TFDP2, TGFB2, THBS4, TLR5, TMEM132C, TMEM204, TPD52L1, TSC22D3, TXNIP, USP53, USP54, WDR72, WNK3, ZBTB16, ZMAT1, ZNF438, ZNF572

Column: NIHMS1835045-supplement-Supp_table_12_17.xlsx-control_LMNA-Gene
Genes (62): ABHD14B, ADAM12, B4GALNT3, BEST3, CCDC85A, CDH13, CEP85L, CLIC6, COL6A2, CORIN, CPVL, CRIP3, FGF12, FN3K, FSD2, FYCO1, G0S2, GNG7, GRM8, GRXCR2, HIVEP3, HOOK2, HRH2, IDH2, ITGA3, L3MBTL4, LPAR3, LPCAT4, LRP4, LRRC14B, LRRC53, MAN1C1, MAP3K14, MCTP2, MMP23B, MYL7, NRP1, NUDT4B, PBX1, PDE1C, PPARGC1B, PPP1R12B, PRELID2, QRFPR, REV1, RNF207, SH3RF2, SLC25A16, SLIT3, SMIM5, SPHKAP, STAT3, STEAP1B, SYNM, TBX20, TESC, TLN2, TRIQK, TSPEAR, UBE2O, VIPR2, ZNF10

Column: NIHMS1835045-supplement-Supp_table_12_17.xlsx-control_PKP2-Gene
Genes (100): A2M, ADAM12, ADAMTS7, ADGRE5, ARHGAP28, B4GALNT3, C14orf180, CACNA2D3, CADPS2, CCDC85A, CDC42EP3, CDH13, CDIN1, CEP85L, CFD, CPNE5, DCP1B, DISC1, DPF3, EHD4, EIF4ENIF1, EMP2, EYA3, FAM50A, FBN2, FGD6, FN3K, FSD2, FYCO1, G0S2, GATA4, GRIP1, GRIP2, GRK5, GRXCR2, HIVEP3, HMOX2, HOOK2, IDH2, ITGA3, ITPRID1, KIF26B, L3MBTL4, LARGE1, LHFPL6, LRP1, LRP4, LRRC14B, LRRTM4, MAP3K14, MCTP2, MYH7B, MYL6, MYL7, MYL9, MYOCD, NFXL1, NKIRAS2, NRP1, NUDT4B, PGP, PHACTR3, PITPNM2, PKNOX2, PLEKHJ1, PNKP, PPARGC1B, PPP1R13L, PPP1R1C, PRELID2, RBFOX1, RGMA, RGS3, RNF207, RSBN1L, SDK1, SH3RF2, SIAH1, SLC27A6, SLC35F1, SLIT3, SPTBN5, SRRM2, SRSF10, STAT3, STEAP1B, SYNM, TBX20, TESC, TKT, TLN2, TMEM65, TNFRSF19, TPM2, TRIQK, TRPC4, TSPEAR, UBE2D2, ZNF10, ZNF521

Column: NIHMS1835045-supplement-Supp_table_12_17.xlsx-control_PVneg-Gene
Genes (70): A2M, ACADVL, ACTG1, ADAM12, ADAMTS7, ANGPTL4, BHLHE40, BRD3, C14orf180, CACNA1E, CACNA2D3, CADPS2, CAPN10, CCDC8, CCDC85A, CDC37, CFD, COQ10A, CORO6, CREB3L1, DISC1, DNAH11, DUS3L, FGF12, FN3K, FYB2, G0S2, GATD3, GJA1, GRIP1, GRXCR2, HACL2, HRH2, HTR4, IDH2, KCNIP1, KY, LPCAT4, LRMDA, LRRC14B, MMP23B, MTA1, MYH6, MYL6, MYL7, MYLK4, NIPSNAP3B, NR4A1, NR4A3, NRAP, PHACTR1, PLA2G2A, PPP1R12B, PPP1R1C, PPP1R3C, PRELID2, RNF207, SCPEP1, SDK1, SH3KBP1, SH3RF2, SLIT2, SPTBN5, TESC, TIMM44, TLL2, TNNT2, TOGARAM2, TPM2, ZNF880

Column: NIHMS1835045-supplement-Supp_table_12_17.xlsx-control_RBM20-Gene
Genes (80): ABHD14B, ADAM12, ADGRE5, ANGPT1, ANKRD18A, AQP7, B4GALNT3, BEST3, CCDC85A, CCND3, CEP85L, CHDH, CHST9, CLIC6, CNTNAP3B, COQ10A, CORIN, FAM3A, FGF12, FGF13, FGF18, FHL2, FN3K, FSD2, FYCO1, G0S2, GALNTL6, GNAT2, GRIK2, GRIP2, GRXCR2, IDH2, IL1RAPL1, ITGA3, KCNQ3, LPCAT4, LRIF1, LRRTM4, MAN1C1, MAP3K14, MARCHF11, MDC1, MTUS2, MYH7B, MYL7, NDC80, NEK10, NFE2L3, NFXL1, NKAPL, NRP1, PAIP2B, PECR, PHACTR3, PLN, PLPP7, PPP1R12B, PRELID2, QRFPR, RNF207, SCUBE3, SGIP1, SH3RF2, SLC12A7, SLC25A16, SLC30A10, SLIT3, SPHKAP, STAT3, TAB1, TBX20, TMEM65, TRPC4, TRPM7, TSPEAR, UGT2B4, VIPR2, ZMAT4, ZNF10, ZNF143

Column: NIHMS1835045-supplement-Supp_table_12_17.xlsx-control_TTN-Gene
Genes (93): A2M, ADAMTS1, ADAMTS7, ANGPT1, ANKRD9, ARHGAP22, BEST3, BMX, C14orf180, CACNB2, CCBE1, CCDC85A, CDIN1, CEP85L, CHRM2, CHST9, COL6A2, CORIN, CRIP3, DNAH11, ECT2L, ETNPPL, FBN2, FBXW8, FGF12, FN3K, FYCO1, G0S2, GALNTL6, GJA1, GLIS3, GRK5, GRM8, GRXCR2, HIVEP3, HTR4, IL17RD, IL1RAPL1, IMPA2, ITGA3, KCNIP1, LHFPL6, LPCAT4, LRP1, LRP4, LRRC14B, LRRC53, LRRTM3, MCTP2, MID1IP1, MMP23B, NDC80, NFE2L3, NFXL1, NRP1, OSBPL3, PBX1, PDE1C, PECR, PHACTR3, PITPNM2, PKP4, PLA2G2A, POSTN, PPARGC1B, PPP1R12B, PPP1R17, PPP1R1C, PRELID2, RELB, REV1, RNF207, SCN1A, SH3RF2, SLC1A2, SLC35F1, SLC36A2, SLIT3, SPHKAP, STEAP1B, TBX20, TESC, TLN2, TMEM65, TOX, TPGS2, TRPC4, UBE2O, UGT2B4, VIPR2, ZMAT4, ZNF385B, ZNF521

Column: NIHMS1835045-supplement-Supp_table_63.xlsx-LMNA_control-Gene
Genes (47): ADGRG7, AFF2, AOX1, ATOSA, BRDT, BTG2, CARMIL1, CCN2, CPM, CYP4A11, CYP4B1, DNAH12, DOCK9, EGR1, ERRFI1, FLG, FOS, FOSB, GSN, HBB, HHIPL2, IL16, KDM3A, KLF12, LMX1A, LRRD1, MAST4, NPPB, PARD3B, PIK3IP1, PLXDC2, PRELP, PRR16, RAB8B, RASAL2, SLC19A2, SLC7A8, STOM, TFCP2L1, TFDP2, TMEM144, TNFAIP8, TNMD, TSC22D3, TXNIP, UPP2, USF3

Column: NIHMS1835045-supplement-Supp_table_63.xlsx-PKP2_control-Gene
Genes (213): AASS, ABHD2, ABHD5, ACER2, ACSS3, AFF3, AHCTF1, ANKRD28, ANO3, ANOS1, AOX1, APCDD1, APPBP2, ARCN1, ARHGAP26, ARHGEF26, ATOSA, ATP1B3, BHLHE40, BNIP3, BNIP3L, BTBD8, BTG2, C11orf96, C1orf198, C2CD2, C5orf34, C6orf58, C9orf72, CALCRL, CARMIL1, CASP9, CCNG2, CDH18, CDKL1, CEBPD, CFH, CFLAR, CIDEA, CLSTN2, CNTNAP5, CPAMD8, CPM, CRIM1, CTH, CTSF, CTTNBP2, CYP4B1, DAAM1, DDR1, DOCK5, EGR1, ELF1, ELL2, ENPP1, EPB41L3, ERRFI1, FAM13A, FAM199X, FAM228A, FAM237A, FAM25C, FBXO32, FGD4, FGF2, FHL1, FKBP5, FOS, FOSB, FOSL2, FOXO1, FOXO3, GABARAPL1, GABPB2, GOLGA8M, GRB10, GRB14, GREB1L, GSN, GSTO2, HBA2, HBB, HEBP2, HIPK3, HMGB2, HSPG2, HTR2A, HYCC2, ID4, IGF2R, IL16, ITGA1, JAK1, JMY, JUN, JUND, KCNB1, KIFBP, KLHL24, KLRD1, LATS2, LDLRAD2, LGR4, LHFPL7, LMCD1, LRRC1, MAN1A1, MAOA, MAOB, MAP4K5, MAST4, MBNL2, MDM2, MED13L, MET, MIA2, MLF1, MSANTD2, MYO16, MYOF, NAP1L1, NFATC2, NKD1, NLGN4Y, NPR3, NRIP1, NRXN3, NUDT4, P3H2, PARD3, PARD3B, PCDH1, PCLO, PDE3B, PDK4, PDLIM5, PHLPP1, PIK3CA, PIK3IP1, PLAAT1, PLCE1, PLEKHM3, PPA1, PPM1B, PPP1R12B, PPP2R2A, PRELP, PRICKLE2, PRKAR2B, PRSS23, PSMD8, PSME4, PTPN13, RAB8B, RASAL2, RBPMS, RCL1, RCOR1, REPS1, RFTN2, RGS17, RGS3, RHOB, RNF11, ROCK2, SCN2A, SDK1, SERINC1, SESN1, SHISAL2B, SLC14A2, SLC19A2, SLC27A2, SLC31A2, SLC45A1, SLC49A4, SLC7A8, SPON1, STAT4, STK17B, STK24, STOM, STX12, TACC1, TAFA4, TCF7L2, TFDP2, TGFBR3, TIPARP, TMEM100, TMEM123, TMEM132C, TMEM144, TNFAIP8, TNMD, TP53INP1, TRABD2A, TREH, TRIO, TSC22D3, TXNIP, UBALD2, UPP2, USF3, USP53, UVRAG, VEGFA, VMP1, WDPCP, WNK1, ZBTB16, ZFAND5, ZNF804B

Column: NIHMS1835045-supplement-Supp_table_63.xlsx-RBM20_control-Gene
Genes (105): AASS, ACACB, ACAD8, ACSL4, ACSL5, ACVR1, ADCY2, ADRA1A, AHCTF1, ALDH1L1, ALDH2, ANO3, ANOS1, AOX1, APCDD1, ASPG, ATL2, ATOSA, ATP1B3, BMAL2, C2CD2, C9orf72, CALCRL, CAPN8, CD200, CDADC1, CDH20, CDK15, CDO1, CIDEA, CMSS1, CMYA5, CPM, CTH, CYP11A1, DUSP15, ECHDC2, ENOX1, ENPP1, F5, FAM13A, FAM199X, FILIP1L, FKBP5, GPATCH11, GPT2, HAVCR2, HEBP2, HGD, HHIPL2, HLA-DMA, HR, IDH1, ILRUN, IRAK3, ITGB1, KDM3A, KIF19, LIMCH1, LRIG1, LVRN, MAST4, MIA3, MLC1, MOB3B, MYO16, NPPB, PAPPA2, PDE3B, PDK4, PEX5, PGAP1, PLOD2, PPM1L, PRKAG2, RASSF4, RFTN2, RNF217, RPS4Y1, RSPO3, SCP2, SESN3, SGPL1, SIK2, SLC19A2, SLC7A8, SNX13, STK24, SYN2, TFDP2, TMEM100, TMEM132C, TMEM164, TNFAIP8, TXNIP, UCP1, ULK4, UPP2, XKR6, ZBTB16, ZDHHC11B, ZDHHC19, ZFAND5, ZFAT, ZNF385B

Column: NIHMS1835045-supplement-Supp_table_28_3.xlsx-control_LMNA-Gene
Genes (96): ABCC9, ABO, ACE2, ADAMTS9, ADAMTSL3, ADAP2, ADGRB3, AGAP2, AGT, APOD, ARHGAP29, ARHGDIB, BHLHE40, BMP5, BMX, CCDC174, CCL2, CD36, CD38, CD44, CDH6, CFD, CLMP, COL27A1, COXFA4L2, DCBLD1, DDX18, DENND2A, DLC1, EGFLAM, ENPEP, F13A1, FGF1, FGF12, FHL5, FRMD3, FSD2, GGT5, GPAT2, GPRIN3, GRIN3A, GUCY1A2, HIGD1B, IL1RAPL1, IMPA2, ITPRID1, KAZN, KCNE4, KCNJ8, KITLG, LHFPL6, LIN7A, LRFN5, LRP4, LZTS1, MCC, MEF2C, METTL2B, MFGE8, MFSD6, MTHFD2, MYBPC3, MYO1B, NCAM2, NGF, NLGN1, NTN1, PAMR1, PCBP3, PDE1C, PDGFRB, PDZD2, PLAC9, PLXDC1, PPARGC1B, RAD51B, RGS5, RIPOR3, SCN7A, SELENBP1, SH3KBP1, SH3RF1, SHISA6, SLC2A3, SLCO1C1, SNCG, SNX31, STAT4, STEAP4, TBX2, TECRL, TESC, THBS4, TIAM1, TMEFF2, URM1

Column: NIHMS1835045-supplement-Supp_table_28_3.xlsx-control_PKP2-Gene
Genes (46): ABCC9, ADAMTS4, ADAMTS9, ADGRB3, ANKRD1, ARHGEF40, BMP5, BMX, CD36, CD38, CECR2, COPG1, DCBLD1, DLC1, EGFLAM, ENPEP, FGF12, FRMD3, GJC1, IL1RAPL1, IMPA2, ITPRID1, LRP4, MFGE8, MYBPC3, NGF, OS9, PDE1C, PDGFRB, PDZD2, PLA2G2A, PPARGC1B, PSMD7, RIPOR3, SH2D3C, SNX31, STAT4, STEAP4, TBX2, TBX3, THBS4, THSD7A, TNIP1, TNNT2, TTN, ZNF521

Column: NIHMS1835045-supplement-Supp_table_45_2.xlsx-LMNA_control-Gene
Genes (62): A2M, ACTR6, ADGRG6, ADGRG7, AKR1B1, ALCAM, ALOX15B, ARRDC3, AXL, C5, CACNA1D, CELF2, CERS6, CHKA, CLEC4E, CPM, CSGALNACT1, DEPTOR, EFHC2, ELMO1, FAM177B, FKBP5, FMN1, FOS, GCLC, GFOD1, GRB10, HDAC9, HECTD4, HLA-DRB1, INSR, MAN1A1, MB, MRC1, MS4A4E, NCOA3, NHSL1, NPPB, PDE3B, PDE4D, PDGFB, PDK4, PKP2, PRKCE, PRKCH, PSTPIP2, PTEN, RPL22L1, SDC2, SH3BP5, SIRT5, SLC1A3, SORT1, SRGAP1, SRGAP2, SRGAP2B, TSC22D3, TXNIP, UPK2, VNN1, ZBTB16, ZNF846

Column: NIHMS1835045-supplement-Supp_table_45_2.xlsx-PKP2_control-Gene
Genes (86): A2M, ADGRG6, ALCAM, ALOX15B, ARHGEF37, ARRDC2, ARRDC3, AXL, B4GALT1, C5, CCND3, CD74, CELF2, CERS6, CHKA, CHPT1, CLEC4E, CNRIP1, CPM, CSGALNACT1, CTDSPL, DDIT4, DEPTOR, DNAH11, DTNA, DUSP1, ELMO1, FAM117B, FAM177B, FAR2, FGL2, FKBP5, FMN1, FOS, GARNL3, GFOD1, GOLGA8N, GRB10, HDAC9, HECTD4, HERPUD1, INSR, IRAK3, MACO1, MAN1A1, MPPED2, MRC1, MS4A4E, NAV2, NCOA3, NHSL1, NOTCH2, OGFRL1, P2RY14, PDE3B, PDE4B, PDGFB, PDGFC, PDK4, PKP2, PRKCE, PRKCH, PSTPIP2, RBMS3, RCAN1, RHOB, SH2D4A, SH3BP5, SLC1A3, SMAP2, SORT1, SRGAP1, SRGAP2, SRGAP2B, SRGAP2C, SRGN, ST6GALNAC3, TCF7L1, TMSB10, TSC22D3, TXNIP, USP53, ZBTB16, ZDHHC14, ZFAND5, ZNF117

Column: NIHMS1835045-supplement-Supp_table_45_2.xlsx-PVneg_control-Gene
Genes (9): CPM, CSGALNACT1, DHRS9, ELMO1, FAM177B, FKBP5, GLDN, SORT1, ZBTB16

Column: NIHMS1835045-supplement-Supp_table_45_2.xlsx-RBM20_control-Gene
Genes (35): A2M, ADGRG6, AKR1B1, ALOX15B, CERS6, CPM, CSGALNACT1, DDIT4, ELMO1, FAM177B, FKBP5, GFOD1, HDAC9, IL10, INSR, KCNMA1, LURAP1, MAN1A1, MB, MRC1, NHSL1, NPPB, PDE3B, PDK4, PRKCH, PSTPIP2, RCAN1, SH3BP5, SLC1A3, SORT1, SRGAP1, TCF7L1, TXNIP, USP53, ZBTB16

Column: NIHMS1835045-supplement-Supp_table_45_2.xlsx-TTN_control-Gene
Genes (60): A2M, ACTC1, ADGRG6, ALCAM, ALOX15B, AXL, CD163, CERS6, CHKA, CPM, CSGALNACT1, DDIT4, DTNA, ELMO1, FAM177B, FKBP5, FMN1, FOXN3, GFOD1, GRB10, HDAC9, HECTD4, HERPUD1, HLA-DRB1, INSR, KCNMA1, LDLRAD4, LYL1, LYRM2, MAN1A1, MB, MS4A4E, MYL2, NHSL1, NPPB, OGFRL1, PDE3B, PDE4D, PDGFB, PDGFC, PDK4, PICALM, PPARGC1B, PRKCE, PRKCH, PSTPIP2, PTEN, RCAN1, SESN1, SH2D4A, SH3BP5, SIRT5, SLC1A3, SORT1, SRGAP1, SRGAP2, TNNI3, TSC22D3, WASHC2A, ZBTB16

Column: NIHMS1835045-supplement-Supp_table_35_10.xlsx-control_LMNA-Gene
Genes (110): A2M, ABCA1, AGT, AKR1E2, ANK1, APLNR, APOL2, C11orf96, C7, CACHD1, CACNB2, CCL2, CD34, CDH13, CFD, CHN1, CIITA, CLIC5, CLVS1, COL15A1, COL1A2, CPED1, CXCL12, DACH1, DYNLT5, DYSF, EMCN, EPSTI1, FAM13C, FCN3, FN1, FRYL, FSD2, G0S2, GASK1B, GBP1, GBP2, GBP4, GIMAP6, GIMAP7, GIMAP8, GNA14, GPRC5B, HMCN1, IDO1, IFI44L, IL15, ITGA1, JAM2, KCNIP4, KITLG, KLHL6, LAMA4, LAP3, LDB2, LPAR6, LURAP1L, MEOX1, MEOX2, MYBPC3, MYCT1, MYH7B, MYLIP, PARP14, PKP4, PLA1A, PLA2G2A, PLAAT4, PLS3, PPM1H, PRCP, PRICKLE1, PRMT1, PROM1, PTCHD4, PTP4A3, PYGL, RAB30, RAMP3, RASGRP3, REEP2, RGS3, RNASE1, RNF144B, RSAD2, S100A4, SERPING1, SLC14A1, SLC46A3, SLC6A6, SLC9C1, SLFN12L, SLFN5, SOX4, ST8SIA4, STEAP1B, STXBP6, SYNE2, TBX3, TGFBR2, TM4SF1, TM4SF18, TMEM131L, TNC, TNFSF10, TRIB2, TRIM22, TSPAN2, ZFP36L2, ZNF608

Column: NIHMS1835045-supplement-Supp_table_35_10.xlsx-control_PKP2-Gene
Genes (39): CACNB2, CD34, CD38, CIITA, CLVS1, COL15A1, CPNE5, EMCN, FCN3, FHL2, GBP1, GIMAP7, GULP1, H2AC6, KITLG, MEOX1, MYBPC3, MYH6, MYL7, MYLIP, PDE3A, PLA2G2A, PLAAT4, PLEKHO1, PTCHD4, RAMP3, RARB, REEP2, RHD, RSAD2, SLC9C1, SLFN5, SQSTM1, TBX3, TM4SF18, TNFSF10, TRERF1, VEGFC, ZNF608

Column: NIHMS1835045-supplement-Supp_table_35_10.xlsx-control_PVneg-Gene
Genes (19): A2M, ACSM6, C11orf96, CCL2, CD34, CIITA, GBP1, GBP4, GIMAP7, HSPB7, IDO1, IL15, LAP3, PLA2G2A, PLAAT4, PRMT1, TM4SF18, TNC, TNFSF10

Column: NIHMS1835045-supplement-Supp_table_35_10.xlsx-control_RBM20-Gene
Genes (46): A2M, APOL6, C11orf96, CD34, CDH13, CIITA, CLVS1, CMIP, COL15A1, CSGALNACT1, DACH1, DCHS1, DYSF, EMCN, EPSTI1, GBP1, GBP4, HMCN1, IDO1, IFI44L, IL15, IQSEC3, IRF1, KITLG, LAMA3, NLRC5, PARP14, PLA2G2A, PLAAT4, PLXND1, PROM1, PTCHD4, PTP4A3, RELB, RSAD2, SLC9C1, SLFN12L, SLFN5, THSD7A, TM4SF18, TNC, TNFSF10, TRAF3, TRERF1, TRIM22, ZNF608

Column: NIHMS1835045-supplement-Supp_table_35_10.xlsx-control_TTN-Gene
Genes (59): A2M, C11orf96, C7, CACHD1, CCL2, CD34, CIITA, CLVS1, COL15A1, COL1A2, CSGALNACT1, CXCL12, DACH1, DYNLT5, EMCN, EPSTI1, FAM13C, FCN3, GBP1, GIMAP6, GIMAP7, GNA14, GRXCR2, HMCN1, IDO1, IFI44L, IL15, KITLG, LAMA3, LAP3, LDB2, LPAR6, MEOX1, PARP14, PKP4, PLAAT4, PLCB1, PLCG2, PPM1H, PTCHD4, PYGL, RAMP3, RASGRP3, REEP2, S100A4, SLC6A6, SLC9C1, SLFN12L, ST8SIA4, STXBP6, TBX3, THSD7A, TM4SF1, TM4SF18, TNC, TNFSF10, TRIM22, TRIM5, ZNF608

Column: NIHMS1835045-supplement-Supp_table_66_2.xlsx-LMNA_control-Gene
Genes (73): ACACB, ADAMTS15, AFF3, AKT3, ANO3, ANXA1, AOX1, APCDD1, ARL15, ATOSA, ATP10D, BTG2, CARMIL1, CCN2, CCND3, CFH, CIDEA, CPM, CTTNBP2, CYP4B1, DDIT4, DOCK9, EGR1, ERRFI1, FGD4, FHL1, FKBP5, FOS, FOSB, GSN, HSPB7, HTR4, IL1RAPL1, KCNB1, KDM3A, KLF12, KLHL29, LINGO1, MAOA, MAP4K5, MAST4, NAP1L1, NFATC2, NLGN4Y, NPPB, PDE3B, PDK4, PLEKHM3, PLIN2, PLXDC2, PRICKLE2, PRR16, PRSS23, PTGER3, RASAL2, RCL1, ROCK2, SERPINE1, SGIP1, SLC39A11, SPON1, STC1, THSD4, TMEM144, TMEM164, TNFAIP8, TSC22D3, TXNIP, UGP2, YPEL2, ZBTB16, ZFAND5, ZMAT1

Column: NIHMS1835045-supplement-Supp_table_66_2.xlsx-RBM20_control-Gene
Genes (6): CD96, IDH1, MOGAT1, PCK1, PRKAG2, TMEM164

Column: NIHMS1835045-supplement-Supp_table_12_8.xlsx-LMNA_control-Gene
Genes (47): ADGRG7, ADGRL3, ANXA11, ARHGAP26, ASIP, ATP8B1, ATRNL1, C6, CBFB, CCDC93, CLTCL1, CPEB4, DOCK5, EPB41L4B, FKBP5, FNDC3B, HEG1, INSR, KCNAB2, KLHL36, MAP2, NEDD9, NEURL1B, NPPA, OSBPL6, PDZD2, PRICKLE2, RANBP17, RGL3, RSPO2, SLC16A9, SLC19A2, SLC4A7, SLC6A6, SLC7A8, SPOCK1, SPON1, STAT4, TENT5B, TMTC1, TOR1B, TRAF5, TTC39C, XPO1, ZBTB16, ZDHHC14, ZNF189

Column: NIHMS1835045-supplement-Supp_table_12_8.xlsx-PKP2_control-Gene
Genes (66): ADGRL3, ANKS1B, ARFGEF3, ATF3, ATP5F1B, B4GALT1, BAIAP2L1, BCL2, BTG2, C14orf132, C6, CCDC93, CCN2, CD74, CDKN1A, CFAP69, CLSTN2, COTL1, COX6B1, CPEB4, CRIM1, CRYAB, DUSP1, DUSP6, EGR2, EGR4, EPB41L4B, FDX1, FKBP5, FNDC3B, FOSB, FOXO1, FOXO3, FTH1, GRK3, HBA2, HBB, HNRNPH1, HSPA8, IRS2, KCNAB2, LINGO1, LMOD2, MAFF, MAP1LC3B, MBOAT2, MGAT4C, MKNK2, PDE3B, PHLDA1, PRICKLE2, PTPN1, RANBP17, RASD1, RPL8, SERPINH1, SLC19A2, SPOCK1, SRSF6, TCAP, TRIM59, UBC, WASHC2A, ZBTB16, ZFAND5, ZNF189

Column: NIHMS1835045-supplement-Supp_table_12_8.xlsx-RBM20_control-Gene
Genes (69): ATAD2, ATOSA, BEX1, C14orf132, CFAP70, CPEB4, CSPG4, DIP2B, DOCK5, DYNC2H1, EPB41L4B, FAM161A, FKBP5, FLNB, GALNT2, GRIA3, HBA1, HBA2, HBB, HLA-DMA, HVCN1, IGF1R, INSR, INTU, IRS1, ITPR1, KCNAB2, KDM3A, LDLRAD4, LMCD1, LMOD1, LRRC1, MAPK4, MTM1, NRG2, OSBPL6, PAG1, PAK1, PDE10A, PDE3B, PDE8B, PEBP4, PHF21B, PITPNC1, PLCE1, PPM1E, PSMA1, PSME4, RANBP17, ROR1, RORA, RPGR, RTN4, SHOC1, SLC1A3, SLC44A1, SLC6A6, SLC7A8, SLC9C1, SPOCK1, STX2, TMEM232, TMTC1, TPM4, ULK1, UNC80, URB1, XPR1, ZDHHC14

Column: NIHMS1835045-supplement-Supp_table_12_8.xlsx-TTN_control-Gene
Genes (42): ADGRL3, ARHGAP26, ASIP, C14orf132, CBFB, CDKN1A, COTL1, CPEB4, DHRS3, DOCK5, DUSP1, EPB41L4B, FKBP5, FNDC3B, GRK3, HEG1, INSR, KLHL36, LPIN1, NPPA, PDE3B, PDLIM1, PHF21B, POU6F2, PRICKLE2, RANBP17, RPS6KA2, RRP12, SLC16A9, SLC19A2, SLC7A8, SPINK1, SPMIP11, SPOCK1, SRCIN1, STAT4, TCAP, TTLL7, WDFY4, XPO1, ZBTB16, ZNF189
